Paper: PMC12315878 (part 6 of 13)
Source: Rummagene, which extracts columns of genes from supplementary tables. Genes are given as human symbols even where the study used another organism, and not in the table's order.

Column: Supplemental_Table_S12.xlsx-Random_Subsets-Set_5
Genes (2276): TIPE2, PDLIM2, RNASEH2A, TRA2A, SEC24D, FBXL8, GFPT1, GPI, TUSC3, TTC17, CFL2, NPFFR2, RDH5, SYT1, TOP6BL, SMURF1, ITGAE, ADCY5, ZNF285, SEL1L3, FEZF2, SEPHS1, MYO18B, NAPSA, ZCCHC24, CDK9, RFX5, PSMG3, MAP4K5, PTPRN2, CSF3R, ADAMTS9, HS1BP3, ARHGEF26, OPTN, NXPH1, NBEA, CYP4F11, PRKCE, FMNL3, FBXO21, HNRNPA0, FITM2, PAX7, GSTM3, CFB, LMO3, SLC35F4, ARHGEF11, NTNG2, SLC37A1, IFITM2, MANSC1, MND1, UCKL1, NRSN2, GGCT, UHRF2, MINK1, PRPF3, HSPBP1, ZNF148, VLDLR, CAMKK2, CNTNAP1, MAML2, SMARCB1, ERMAP, KBTBD4, ZMYND10, BMP8A, NAP1L1, OLIG2, NEK10, TBC1D10A, CLCF1, ZFYVE21, JARID2, OTUD3, THY1, CYB5R2, ADNP, STX10, GCHFR, CLTA, CEP97, ECE2, DDB1, MAN1A1, ASNS, ORAI3, APBA3, CIMIP2B, BLTP3B, MPP3, LCP2, SLC22A6, GRAMD1C, RAB34, LONRF1, SEC22A, GPM6A, AKR1E2, TLE6, TTC23L, ATG2B, C1orf87, RASSF8, RNF157, ZNF136, STK35, HOMER2, GOLGA7, DERA, WDR70, CDCP1, ADCYAP1R1, VAMP2, GPR135, MT1E, TNIK, DENND4B, KHDRBS1, PODN, PCBP4, CHML, ITGA6, PPFIA1, SCRIB, METRN, SLC29A3, JAM3, SORCS3, STX1B, GREM2, RTKN2, PJA2, HIVEP3, TRAF5, NEB, INTU, SAA2, TSC1, ATL1, PLIN4, STK3, POM121C, FAM177B, USP54, ORAI1, LILRB3, ZMAT4, FOLR2, PARD3B, TP53BP1, WAC, TBX2, MEPCE, WNT5A, PKD2L2, MTMR4, SDCBP, HIP1R, TM9SF2, ELFN1, ABCC11, KLF9, TMEM120B, PEX19, STK16, RELT, PLIN5, GCH1, LMAN2, BRD4, PRDM6, NELL2, MGAT3, SMARCE1, DCUN1D1, LRRC20, VCAN, JAG1, ANKRD28, GPD1, ZNF384, HSF4, C2orf15, MAEL, LRRN3, PIGF, KLHL29, FRAT1, ADAMTS8, RRP1, ATP1A4, IGDCC4, OSCP1, PES1, PLAT, CSF1R, RASA1, USP21, ZNF205, PSMC4, STON1, ALG1, MANBA, IPO5, RRP8, EXOSC5, DLGAP2, VHL, OSGEP, KIF5A, COL8A1, RC3H1, TRMT11, MDFI, SNRPN, SLC16A3, ARF3, SYNC, ALKBH6, DAPK3, MBOAT2, F3, IRF2, DSCAM, HAMP, PARP9, ERC1, ATP6V1C1, EPHB6, TYROBP, CALHM1, CLDN11, PCIF1, GPR83, TXLNG, UNC80, SNPH, GTF2IRD2, SLC26A9, CARD14, MRO, RAPGEFL1, CDKN2A, LILRB1, CBLN2, MKS1, SLC45A4, ZNF283, RRH, DNALI1, CHEK2, ITGA2B, ZC3H13, PAOX, NEURL4, SRSF8, BLOC1S2, CAPZA2, GBP7, VWDE, FBXO44, IQCB1, PPP2R2A, IFI27L1, REL, WNT7B, ORAI2, AWAT1, WDR77, TTC23, CBX3, ASTL, RARG, IL10RA, FAM193B, PHACTR1, CHRNA1, PHLDA1, TCEA3, PNMT, PIK3AP1, GARIN5A, TRIB3, PACSIN1, NEBL, IFI16, MED4, RIMBP2, KRT19, TRIM46, OLFM2, PDS5A, FMNL2, BATF, EEF1A2, SPMIP3, UCK2, ZNF217, TNFRSF18, KCTD1, EIF3K, PROM1, TBC1D12, ABHD14B, PTDSS2, PPP1CB, ATP6V0A1, C1RL, PTPRR, ARHGEF10, MOCS2, CDH8, HUNK, ACTL6A, CELA2B, LZTFL1, ARHGAP12, KDELR3, NFAM1, DBN1, YWHAQ, SMAD6, HMGCLL1, MAN1A2, LTBP2, XRCC6, FOXH1, SLC26A2, TRPC4AP, ATP6AP2, PLCB3, CDYL, ABCG4, SLC30A10, KCNE3, SBF1, TBCE, ARHGEF12, RSPO1, CNDP1, STAM2, ICA1, ZNF706, USP7, ARL9, KIFC2, SPTBN2, BRPF3, CD40, VPS36, ZNF160, ARHGAP22, UBXN1, ZNF382, RPGRIP1L, FILIP1, POLE, BOC, PFKL, DDX11, UGT8, ERI3, CDC50A, HDAC2, ZFYVE27, SALL2, HPS1, NFIX, SCHIP1, ZNF558, KIF3A, SLITRK4, SGIP1, HABP2, FAM3C, PAK2, CAMK2G, DHX9, TPCN1, CKM, CYB5D2, ENPP6, PRLHR, MVD, FBLN7, BEND7, RASGRP1, PIP5K1B, ZFYVE28, EFHB, ATP6V0C, TSPAN13, MBTD1, AKNA, IP6K3, TMEM39B, CCDC120, IL1RAPL2, FAM110C, UHMK1, FAM90A1, EID2B, CCT3, REPS2, MAPK7, TAGAP, SMG6, CHST10, STK17B, ARL1, RBM38, CBY1, PTTG1IP, RASSF3, ETS2, XYLB, FERMT2, PGBD1, NT5E, IGFBP5, RAB10, RYR1, LRTM2, RPAIN, CCDC8, ZWILCH, LRIG2, CRHBP, IRF8, NHSL1, ITPR2, PPA1, MLC1, MAK, PRRG1, UIMC1, TOR2A, PPP4R1, DDHD1, STX16, FOXF2, PELI3, PTBP2, ZNF230, ARL16, GRK4, C1orf54, SLIT1, TRIM65, MAMSTR, NSF, DOK4, PRKRA, EDNRB, APLNR, LGALS3, CHMP1B, TNFRSF8, UNC13A, RNF213, NR1D2, MYADM, PTPN14, TMPRSS9, FGF9, SLC22A10, PRPS1, SRF, CEP63, MDGA2, RHBDL1, SLC18A1, STXBP2, OSGIN2, KCTD12, PSMD13, NAV2, CTBP2, CRYAB, SMYD4, CRTC3, UBXN6, SOBP, MOV10L1, ZNF212, LEFTY1, EPB41, CTNNAL1, RAB13, C19orf38, SULT4A1, PSMD8, DLGAP4, KLHDC9, MCM5, DGKI, ARAP2, SLC37A4, COL4A3, CRYBB2, UAP1, CACNB1, GABRA4, PLRG1, RASSF5, NFKBID, PLCB2, HMOX2, TMEM150C, ARHGAP31, GNAL, GSTO1, SNX5, APOA1, MICAL3, SFI1, FGF5, ZNF692, NRG2, PLA2G15, UGGT1, NAPEPLD, ATP1B3, POLR3B, RCCD1, CCDC106, RAP1A, LAMB1, ITGB4, SERTAD4, APOC1, SRP72, NDST1, ISG20L2, TOP3B, DOCK7, GEMIN8, EPHA4, HCFC1, GOLGA6L9, CSPP1, NNMT, PARP3, GOLPH3L, AFTPH, FNTA, PELP1, EFNA3, THUMPD3, AIG1, RBM4B, DDO, WFDC2, XKR6, DUSP19, TRIM16, TRPV2, TNFRSF6B, DROSHA, FXYD5, GRIN2B, POLL, CDR2L, ZGLP1, CUTC, ATP11C, CDIPT, VAMP1, DDX42, TNFRSF14, PCMTD2, CIT, RNPS1, ELOVL1, THBS4, KDM4C, NPAT, NID1, LRRC34, PAN3, SEC16A, NCKAP5L, SEMA3B, HMGN2, ETV6, PRPF6, INO80E, PSMB7, CRYGD, RUNX1T1, CDH1, SYCE1, GRIN3A, PIK3R1, WFDC10B, EHD1, RAPGEF6, CPN1, ANXA4, KCNT1, SNUPN, C3, AOX1, CD99L2, SLC5A5, PHRF1, EPHB2, SLC37A3, TCEA1, APBB1IP, LIMD2, TMEM59, FRMD3, CPXM1, HTATSF1, PTGS2, CHIT1, TRIM17, PIP4K2A, MOSPD2, PRR3, KEAP1, CLUL1, DNAJA1, PDGFB, CCNA1, KLKB1, BCAR1, EIF6, GABRG2, CTNNA2, PRMT8, RNASEL, TMEM17, CLMB, YIPF5, UBE2T, WNT9B, SYNGR1, MTMR12, P4HA3, IPO13, KCTD16, GREB1L, ELMO1, NFE2L1, BTBD3, TFIP11, EPOR, RPGRIP1, IGFBP7, ARSG, TMEM165, JAM2, TNRC6A, DLEU7, JUNB, KCNS2, FGF12, NKAIN2, PRSS27, FADS3, NCAM2, TMEM130, ARK2C, RAB42, REEP2, HIC2, ZIC2, USP24, BAG5, DERL1, ANKRD35, ADIPOR2, NUTF2, ATP10D, BICD1, IFI30, KLC2, PARP2, MX1, KCNJ13, CPNE5, RPN1, MBD4, FUT2, ZNF765, AGTPBP1, WDR82, RGS6, FBXL7, HELLS, MAP3K13, WFS1, IPMK, MOV10, CPSF2, NME2, ZEB1, ELK3, ATP1B1, TTYH1, BCL11B, CHL1, PLEKHA3, GDNF, ZNF423, PPM1F, RNF19B, MADCAM1, ZNF235, PSEN1, PIGH, SH3BP5, TBC1D2, THADA, TRIM62, COBL, RGS17, DSCAML1, CLPTM1L, PQBP1, PRKAA2, HPS6, CDK5, GALE, BCL11A, GNL1, TSNAXIP1, GORASP1, LNX1, SLC4A2, DGAT2, HDAC7, RTN3, CEP164, SV2A, CACNG6, CPNE4, DNAJC25, ABLIM1, ZSCAN20, CARHSP1, NBAS, SMG7, SLC24A3, CCNB2, IFIT5, FSAF1, NUDT4, SEC14L1, FHL3, RORB, DENND4A, CDK7, ERP29, CNTN4, SNX18, USP19, TBL2, C6, DCAF8, ASPHD2, MSH6, MOAP1, LRRC55, LIN28B, TLN1, SREBF2, MYH7B, PRKCG, SMO, FSIP1, SCRT1, AP3D1, NUCB2, EMILIN1, PSD3, PIGU, SLC4A3, CNTN6, FHAD1, SETBP1, IFI35, MAPDA, ANO8, RAB43, PDE1C, EBNA1BP2, KANK2, PRICKLE2, TBC1D16, TLR1, CIDEA, LZTS1, STIM2, PPP1R12C, PBX1, CDCA7L, TBC1D2B, ANKRD36, RCN3, S100Z, CAMK2B, COL20A1, ZNF410, CNOT7, CXCL16, FLNB, PPP1R3G, HS3ST5, NETO1, KCNK1, RARRES2, HIF3A, RB1, SLC2A9, TMEM222, PPP1R3B, KDM5A, TPRG1L, ERRFI1, RNF44, IGFN1, NF1, DTNBP1, CMYA5, EFCAB10, RAB28, TRIM41, MFSD11, BMPER, IER5, FURIN, FGR, TM6SF2, RS1, ZNF629, ANLN, ZC3HC1, PCGF2, ADRA1D, SENP1, ZFHX4, SOX15, GAB2, GPM6B, CAPG, RALBP1, HDDC3, CCDC24, CPM, GLYR1, EIF2AK4, PLP1, ZBTB7C, SACM1L, OSR1, NOX5, IL17RE, TEX264, ACOX2, FAM171A2, AJAP1, B4GALT7, ZNF391, ZSWIM6, HMSD, TMPRSS13, ABCC2, CDO1, RAD9A, DOK1, SGCG, PPP2CA, SOX18, NOL4, DGCR2, KCTD7, SNRNP70, ADAMTS5, SNCB, SERPINB6, PTPN5, PAK3, CAMTA1, RFX7, DHX58, UBIAD1, TRIM54, ZNF707, LTB4R, AKAP7, PLXDC2, PEX7, ZNF415, PHLDB1, VWA5B2, CDKN2D, MFAP3L, SERPINI2, ESR2, NHS, MT1F, MASP1, ITGA7, GNAI1, ANKRD45, CHST8, GOLGB1, HMBS, SIPA1L2, GPR35, TNFRSF11A, STX11, PHLDB2, SETD3, CDH13, SLC13A5, SCAF1, CSNK1G1, SLC1A3, CCDC30, PYGB, ABI2, CDK16, RINT1, RXRB, DPYSL2, ZNF32, CD33, SLC12A8, SLC9A1, GREM1, PTGR1, NDFIP2, NPHP3, DPY19L2, SLC38A6, TDRD5, ARL5C, RP1L1, IRF5, LRTOMT, GALNT2, CERKL, SRSF5, IGF2BP2, ATF5, SIGLEC8, ZNF236, IQUB, ZNF260, ZDBF2, MAP4K4, COMMD7, NR0B1, ST6GALNAC3, ADCY2, TSN, CNN3, PPP4C, ADSL, GALNTL5, TMUB1, SNX33, TPPP3, FLYWCH2, MYCBP2, GPR157, ZNF598, RASSF7, MAN2B1, PARVA, SKI, CHST7, RHBDL3, CHD9, SAMD4A, SUMF2, MAN1B1, RANBP17, PRC1, DYNC2LI1, WEE2, DHPS, SPATS2, NISCH, RHOD, QSOX2, GAP43, PRICKLE3, TIGD1, RFX4, ANTXR1, DAXX, PTMS, HPCA, SLC35F1, CCT8, PTDSS1, RIMS3, KNTC1, ZNF783, LYN, RALGAPB, ABCC9, RAB1A, MAG, CRB1, LRRC25, BASP1, TCTA, NCKIPSD, SPG21, NRAP, SRD5A1, STARD8, YBX2, MEIS2, NMRAL1, CTNNA3, ITM2C, CDC14B, IQSEC1, CKS2, KIAA1549, ZNRF1, LPCAT2, BEST4, POP1, NACC2, APC2, RGL1, CORO6, KLHL3, MMD2, MBOAT1, STX6, TRIB1, ECD, GRP, GFRA2, SOX12, MTMR9, TECPR2, CHD7, CHPF2, RNF34, SYT17, TLCD1, LIX1, POR, FLI1, ABI3, GCNT2, ZNF79, ZNF273, IKBKE, NLRP3, UBE2B, DEDD2, HSD11B1L, DAO, CDH10, TBCB, CDHR3, LIN54, CLEC16A, ELOVL5, GCLC, RAB11A, PARP16, RUVBL2, CENPW, CALM1, FAF2, CNN2, CREB3L2, BCAS4, NPC1, LMBRD2, ZNF513, POLR3H, FRMPD4, RHCG, DIAPH3, ZNF281, OLFML2B, BANK1, MYL9, HERC1, DCAF5, HTT, PLAGL2, ACOT12, PIERCE1, PCP4L1, CHRM1, GBA1, N4BP3, TRPC4, ISLR2, SLC17A5, SMG1, ZBTB48, CAMTA2, PCGF5, SLC39A14, RBP4, OSBPL8, LTBP4, CPEB4, EIF4A1, DYSF, DEPDC5, HFE, SPRN, LRIG1, ATG16L2, C19orf44, MYBBP1A, TTLL7, DSC2, KCNH6, USP46, PPIC, KLHL24, BNC2, OSTM1, FBXW4, PEG3, LCP1, C9orf85, THNSL2, EPN2, PMP22, DPF3, RAB3C, ROR1, PBXIP1, CPXM2, ZBBX, WASF2, MAP6D1, CGRRF1, LCTL, CRB2, TPX2, SGSM3, COL4A1, CYB561, FBXO46, STK32C, RHOQ, HSPB3, RGS3, SASH1, COPB1, RXRA, CA12, FRS3, GNAI2, RIT2, UBE2M, CREB5, PIGN, VPS26B, CHRNB2, CD226, SFSWAP, FXYD6, TANK, NRIP3, UBAC1, EED, CELF4, DET1, IPCEF1, PLD2, BATF3, SCUBE2, ABCC10, CYP46A1, UBE2Q1, TMEM98, HAS2, VCL, SMOX, ZNF277, LHFPL2, HBA1, GORASP2, ZFHX3, CCND1, JOSD2, SOX13, RNF10, MYT1L, IFT81, C2CD2, ARMC8, UNC5B, C2orf76, API5, GDI2, GNG4, BIN2, PNMA1, ROPN1B, TEC, MXD4, ACBD7, CBLL1, AIDA, PACS1, CERK, RAB9B, SPINK2, BMP8B, STK17A, PLEKHM3, GNPDA1, SLC16A8, VPS53, ST6GALNAC4, ABCC4, PRRG3, HPS5, KLHL1, SLK, WDR83, ZNF500, PCBP3, NHLRC2, PCSK6, RNF135, FAR2, ARID1A, NEK6, DNAI2, USF2, ZNF638, GRTP1, RNF4, SLC6A11, FGD5, SPATA6, MSL1, CUX1, MPP4, S100A1, SLC41A2, AHDC1, OLFM1, CACNG5, TMEM106C, GLCCI1, ARHGEF19, ATP2B3, GNB1L, PTK7, RASA2, MYD88, RFTN2, CDCA8, WDR12, RNF130, RAB4B, UCHL5, LILRA1, TSPAN4, CDH20, MTF2, PPP1R11, GEMIN6, TRAPPC6B, GRIN2C, HOMEZ, TIPARP, BCAS1, ZNG1A, SLC30A3, SRRM5, PON3, MT1X, PDE3B, MBTPS1, LGALS3BP, GDAP1L1, IL1B, ZNF619, SYPL2, RPUSD2, AGFG2, SP1, AHCYL2, FZD4, AMBRA1, CCDC142, NMD3, PEAK1, LUC7L2, RNF141, C11orf24, ITIH4, EYA2, ZNF778, PRDM2, FBLL1, NGFR, ARHGAP23, SLC30A5, AXIN1, FSD2, FAM153A, ERGIC1, DMXL2, ADAM10, PSMB5, NMT2, WNK2, RAB5B, FLOT1, HOMER3, CTXN3, PSIP1, RBBP4, KCTD10, POU2F1, CEP57L1, ALKBH3, TUBGCP2, C1QB, ARHGAP39, C3orf70, ZNF580, PRPF39, E2F3, ALOX5, PTP4A2, SGSM2, ANO5, NPEPPS, PAX2, CAB39, FAM167A, ASB3, SYT10, ZDHHC20, PSPN, TRDMT1, HNRNPA2B1, PCDHA13, CCDC82, OCA2, INPP4A, HMGCR, MVP, RNF40, LRRC4C, NCAPH2, TRAPPC2L, JUND, TMEM144, TSHZ3, GSK3A, UMPS, SCAMP4, ASAP2, CCNE1, PODXL2, SRP68, REEP4, PTGR2, SEMA6D, PSMD4, ACAN, NAA15, HOMER1, MED25, GRB7, FGL1, SFTA2, MLF2, RECK, MYO9A, TMEM106A, MTMR10, RFX3, COPS7A, ZNF579, DPEP2, RECQL5, GPR84, E2F1, ZDHHC22, TMEM179, PRR4, INTS4, RBM8A, GRIK1, RAPSN, ATP13A2, ZCWPW1, SAMD8, COL27A1, SHISA5, SLCO5A1, UPK1B, TPD52, HCN3, TLK1, C1orf162, DLX1, NFXL1, ALKBH8, PAWR, DECR2, RHBDD2, TCTN3, GTF3A, DNAJC12, CYP4X1, RASGRF2, TSLIG1, FERMT3, TEKT2, CKAP2L, KLHDC10, SLC39A10, ZNF76, VEZF1, NEK7, ANK3, BRPF1, STT3A, ZNF486, SLCO1C1, ACVR1B, ASB8, GNLY, GLTP, C1orf52, TET3, MTAP, GABRA1, PREP, RPUSD1, CLDN1, SLC1A5, PSME4, TRPM1, PPFIBP2, RNF222, CNNM3, NUDCD3, HSPA1A, PRKCI, SUMO3, VMAC, WDR20, MEGF10, REXO4, ZKSCAN1, RAPH1, PKN2, GNL2, DRP2, CLN5, EPB41L4B, EIF2A, CRYM, COPE, BBOX1, UBE3A, ANKRD55, DNAJC5, ERF, SLC22A23, CDC42EP3, DOK5, COLEC12, TP53, ARHGAP29, PRP4K, MGRN1, DRG1, GOLGA8A, PRMT5, FAM76A, CHST12, DPAGT1, DNAH11, DCP1B, ENOSF1, AMD1, TYW1, ZNF678, ENTPD1, CFL1, ELF2, LDB2, IRF2BP2, RASA4, CHN1, SIAE, SGTA, HVCN1, OPCML, MTR, TOM1, TMEM184B, NFATC2, SIM2, STAT4, RAPGEF1, AHSG, RHBDD3, S1PR2, LIPE, RFX2, VMO1, KLHL10, GALNS, MAP4K3, ZNF544, ADAMTS10, GALNT13, AP1AR, COTL1, GLI3, ISY1, TAS2R14, CNNM2, ACOX1, ARMC7, GGCX, HIF1A, MPG, PSTPIP2, FCGRT, C21orf58, ARAP1, FARSB, FBXO9, MKNK2, SYT2, SIN3B, SLC41A3, PPP1R10, MAN1C1, DAAM2, MYH14, TRIM6, CBLN4, FAM193A, HEY2, DHDDS, GLB1L3, VEPH1, HIPK3, SLC22A8, SBDS, NOVA2, MASTL, ZNF134, SPATS2L, SAMD4B, NUAK2, QSER1, CD82, SLC22A17, CDC27, FAM151A, SH2B2, VSX1, ARX, APOE, GRIK2, SOCS5, BHMT2, GGNBP2, TRIM38, MTHFSD, TLN2, TMEM181, MYO18A, ZIC5, SMG5, SENP5, SNTG1, HIRA, DCLK3, PHIP, HTR3E, GYS1, POMT1, NAPB, CCDC6, CUL7, CRISPLD2, AKAP11, PCDH19, PML, CNNM4, LTC4S, PSMD12, DDN, RASAL1, WWC1, LCMT1, CNTN5, SBF2, GLI1, NNAT, PPFIA4, FZD7, WNT2B, PPIA, RBFOX2, SIK2, KIAA1217, LGALS1, HNRNPC, KIF3C, POLD4, JAZF1, SERPINB9, SYCE2, APOL2, ABI1, SIVA1, STX1A, EHD3, MEF2C, CKAP2, PPM1E, RBPMS, ZNF835, MYO6, CHRNE, IGSF8, SOX6, CKAP4, FER, REEP1, ITGA5, HEXIM1, MAP4K1, BLOC1S3, TTYH3, WDR48, ZNF304, DYNLL2, CYP21A2, MARK3, HRAS, CPD, CYFIP2, GMEB1, OTOF, PYY, KIF2A, JKAMP, HAX1, ARL6IP5, CHMP4A, NWD1, SET, CSPG5, B3GALT6, DAG1, FEN1, PCDHB9, CASKIN2, POLE3, ST8SIA3, TBC1D24, CYTH3, FBXL13, REV3L, NF2, RBM17, ZNF521, SLC7A8, TMC7, SORBS2, FZD2, TRMT2A, FGF14, HSPA12A, FLT3LG, CHRDL1, EFNA1, EDEM3, SLC19A1, TCFL5, CALCOCO1, SMARCA4, DTX3L, C11orf42, NCAN, RNF207, NFE2L2, CMTM6, ILF3, SELENBP1, CUBN, CCDC88A, GNAI3, GPR162, CCBE1, RIPPLY2, CDR2, ARL6, IQCH, SLC29A1, IL21R, UROD, IL12A, SMAD3, CDC42BPB, AOC2, TREH, OTUB1, CACNG3, CLSTN2, CYB5D1, FAM107B, GLMN, PRKAR1A, DALRD3, SPAG9, SEMA4F, NFX1, RFTN1, PDGFRL, HAGHL, RAE1, CLASRP, TNFRSF10C, GLG1, FBXO45, TMEM132B, HNRNPH1, NME5, RBAK, KLHL4, ADPRH, BPNT1, SPG11, NUP98, SORCS1, ROS1, MARK1, NACAD, GPKOW, RDM1, SLC4A1AP, INPP5A, TFR2, PLSCR1, CLTB, CMKLR1, CLP1, RABIF, TMEM151B, FBXO41, KCNK10, HMG20A, RAPGEF3, SPAG4, ATAD2B, SPAG8, PEMT, MCM7, RABEPK, GFRA1, PTPRN, PTPRE, HMGA2, FCHSD1, SFTPD, SGMS1, SRRM1, PAQR8, MMP14, ASTN2, MICB, PTPRB, SNX1, SAP30BP, SYDE2, ASAH1, PAQR4, RLF, ZNF652, SLC16A9, ANXA9, PDXP, TSPAN2, HCRTR1, SAMD13, RABAC1, MEF2D, PRPF8, ABCA4, MYL6B, JUP, ABCG8, PLA2G4A, BBS10, CIMIP5, SP2, SON, ARHGAP1, ABHD12B, CPNE2, CECR2, FNBP1L, ZNF141, RAPGEF5, PARP12, RANBP10, CNOT12, WIPF1, PLEKHO1, RBCK1, STK36, CD46, DGKZ, USP42, ELP2, LTBP1, PHYHIPL, C5AR1, MED20, BRI3BP, CNST, TRAF7, HAUS2, SLC16A5, FOSB, SLC12A1, CHID1, INO80C, GALNT6, BTG2, MAP3K9, PNMA2, PLEKHJ1, SMTN, TLL1, ADAMTS13, FBXO10, UBXN11, MEN1, MYO7A, CACNA2D4, EDF1, KCNH4, GOLT1B, CCDC85B, DCAF17, TSEN34, SHD, UBAC2, PPFIA2, PEX39, TSPAN3, KIAA0513, GATAD2B, TMEM208, STAT2, S100A11, GSDMB, PIK3IP1, IRGQ, ADAMTS14, MAST1, ATF7, WDR19, FHL1, ASB15, SPDYA, EIF5, ADAMTSL4, PPT1, PRTN3, MAD2L1BP, CLIP4, SS18L2, AAK1, ST7, ANKRD9, FBXO6, BCAP29, UGCG, TRIM67, DDA1, DIO2, SCAI, MFAP3, TRPS1, SAMHD1, ID1, SNED1, ATP6V1F, IGSF9B, COL1A1, WLS, SVIP, TSLIG3A, PPARA, RPE65, IFT80, VAV3, HCK, VPS16, ATG9B, BEST1, APH1B, UBE2F, PIK3R6, ANAPC5, WRAP53, DOHH, TBC1D22B, LRP6, IQGAP1, MPP2, CAND1, CDON, CCDC134, ZYG11B, SCRN2, COL19A1, ARPC2, MAP6, GNB5, MCTP1, DPH1, BAZ2B, ANKRD11, HAUS3, GALR1, RBFOX3, GRM3, GPR61, TSC22D3, CATSPER2, POLR2K, PRDM16, IGSF11, PCDHB6, PMVK, PLA2G5, ACTR6, ASS1, SLC31A2, ADAMTS7, CDC14A, AUP1, CACNA1S, SGSM1, CFAP263, BCAT1, GJA9, JPH1, GIT1, LMO7, INCENP, NUP88, ZNF516, ZDHHC2, PARP10, PLSCR4, SNX19, DOCK1, HPN, PTPRC, CHKA, OR14I1, TMEM64, PDE6A, NXNL2, PTN, AIP, RANBP3, ZNF229, LAMA2, GSPT1, ALG8, SLC7A7, ADPGK, SUSD5, MXRA7, RHOBTB3, LTA4H, SLC2A10, KLHL25, TGIF1, RSPO2, GPHRA, RNF175, YWHAB, TESC, CC2D1A, ORC6, DVL1, LRSAM1, KCNJ3, GPS1, CIRBP, NGF, TMEM221, LDHAL6A, ZNF195, RFNG, PRKCQ, CRTC1, ALG14, ABCG1, ZBTB8A, GNA15, PTK2B, FARP1, ARPC5L, NPY5R, CRADD, SPINT1, CASD1, PAK6, PPP1R2, ZBTB1, TTC29, ZNF124, TRPV1, MBD6, FRMD8, TAF15, MSH5, CARD8, RRBP1, GTPBP4, ANKRD46, CEP57, LOXL3, CHST1, ARHGAP8, TRIM34, SH3PXD2A, DAGLA, GPR137B, HSF5, ESYT1, ST8SIA5, FHL2, ITPRIP, SRD5A3, CR1, PPM1A, CCDC9, ZNF133, KDM4B, ATP10A, PON1, MRC2, PCDHB12, USP44, HSD17B14, IRAK1, DIXDC1, SEMA7A, PMP2, ARL6IP4, CELF2, AHCTF1, TMEM125, ITCH, TLR8, NEXN, PLB1, AMPH, ADORA1, PAQR7, CHRNA4, ZNF333, GTF2F2, IKZF2, SLC24A4, PLCG2, WNT10A, TMEM9, TMEM63A, GNAO1, ACHE, FKBP1A, SLC29A4, ETNK1, PHC1, ZFYVE16, FANCM, CSDE1, CCDC88C, RSPRY1, THOP1, DNAJC10, EVC, SNRNP35, STIM1, CD164, TBPL1, GPR20, PDLIM3, PCDHB5, TPM1, C5orf24, FBXL2, FEM1B, RGS16, GFPT2, UNC50, HMGXB3, KCNQ3, SHOC2, TOM1L2, NACA, KCNJ10, DYNC1LI1, NEDD1, PDE8A, FAN1, BCAR3, B4GALT3, PLXNC1, USP35, KCTD18, ADISSP, FGF1, SUN1, CPSF4L, AMIGO1, CHAF1A, LRRC56, TPPP, ABCA3, LBR, ZFTRAF1, LGI1, AKT3, RETSAT, PALLD, MAPK1, PEX2, THBD, VAPA, MMP21, TMEM86B, POU4F1, PCBP2, PSMD5, CCR1, PAFAH1B3, CALM3, ARHGAP25, RACGAP1, MAPK3, INTS1, PWWP2A, VMA22, BLCAP, PLEKHA4, VMA21, RANBP3L, MEF2B, CYBRD1, CLEC2D, PUS7L, MEF2A, POGK, PTP4A3, ITGB8, CARNS1, LIPA, GNG2, DRC10, KLC4, SULT1A1, PTCHD1, TRAK2, SH3GLB2, EFHD2, NRXN3, ELMO2, ETNK2, ANKRD26, INSR, FAM163B, FAM91A1, MLF1, SLC22A24, FRMPD2, GNG12, TTLL11, ATP2B2, LOXHD1, PILRA, ARHGEF18, USP11, MAPK8IP2, RIMKLA, PDE1B, IRAK1BP1, TEAD1, CXCR4, USP36, LGI2, CCT7, ZNF512B, RABGGTA, DAB2, SGK3, CCDC15, RFWD3, MKX, LRCH4, CEP170, ITPRIPL2, SULT1C4, TRPA1, EPHA10, NOD1, CLIC4, EML2, SPESP1, GPR137, RAB40B, PLXNA1, SGCZ, AZIN1, PAFAH2, FOXN3, GABPA, DHRS3, MYLK4, GPR3, COPS6, POU2F2, MKNK1, SMAGP, CES3, UBTD1, DBNL, FNIP1, TOB1, FUT9, GSTM4, ASB6, RDH12, SPRED1, SECISBP2L, TGFBR2, ZBTB44, USP48, ITPK1, KATNA1, SPACDR, SCLY, C4BPB
